Paper: PMC13522718
Gene lists read by software from the paper's tables and supplementary files (Rummagene). Names were converted to human gene symbols, whatever the organism studied; row order is not kept.

Column: JIMR-2026-7688318-s001.docx-2-Primer
Genes (8): GATA3, IFNG, IL13, IL17RB, IL33R, IL5, RORC, TBX21
